Source: Rummagene, which extracts columns of genes from supplementary tables. Genes are given as human symbols even where the study used another organism, and not in the table's order.

Genes (6): PECAM1, THY1, CD44, PTPRC, ITGB1, CD34
Column: pntd.0010175.s001.doc-0-Target
Caption: **S1 Table**  Antibodies used in flow cytometry analysis.(DOC)  Click here for additional data file

Paper: PMC8830670
